Paper: PMC8287676
Gene lists read by software from the paper's tables and supplementary files (Rummagene). Names were converted to human gene symbols, whatever the organism studied; row order is not kept.

Column: 12967_2021_2986_MOESM3_ESM.xlsx-Sheet_1-Hugo_Symbol
Caption: The concordance of mutations before and after metastasis was assessed in 1**3**  Additional file 3: Table S3. The shared mutations between paired primary tumors and LMs
Genes (423): ABL1, ABRAXAS1, ACO1, ACVR1, ACVR1B, ACVR2A, ACVR2B, ADNP, AKT1, AKT2, AKT3, ALK, ALKBH6, ALPK2, AMER1, ANK3, ANKRD11, APC, AR, ARAF, ARHGAP35, ARID1A, ARID1B, ARID2, ARID5B, ASXL1, ASXL2, ATM, ATRX, AURKA, AXIN1, AXIN2, AXL, AZGP1, B2M, BABAM2, BAP1, BCL2L11, BCL6, BCLAF1, BCOR, BICC1, BIRC3, BLM, BMPR1A, BRAF, BRCA1, BRCA2, BRD4, C3orf70, CAP2, CARD11, CASP8, CBL, CCND2, CCND3, CCNE1, CD1D, CD274, CD276, CD79A, CDC27, CDC73, CDH1, CDK12, CDK4, CDKN1B, CDKN2A, CDKN2B, CEP76, CHD4, CHD8, CHEK1, CHEK2, CIC, CIMIP2A, COL5A1, COL5A3, COP1, CREBBP, CSF3R, CTCF, CTLA4, CTNNB1, CUL4B, CUX1, CYLD, DDR2, DIAPH1, DICER1, DIS3, DNAH12, DNER, DNMT1, DNMT3A, DNMT3B, DOT1L, E2F3, EED, EGFL7, EGFR, EGR3, EIF2S2, EIF4E, ELOC, EML4, EP300, EPCAM, EPHA2, EPHA3, EPHA5, EPHA7, EPHB1, EPHB6, EPPK1, ERBB2, ERBB3, ERBB4, ERCC3, ERCC4, ERCC5, ERRFI1, ESR1, ETV1, EWSR1, EXT1, EZH1, EZR, FANCA, FANCE, FANCI, FANCL, FANCM, FAT1, FBXW7, FGF4, FGFBP1, FGFR1, FGFR2, FGFR3, FGFR4, FIP1L1, FLCN, FLG, FLT1, FLT3, FLT4, FOXL2, FOXP1, FOXQ1, FRMD7, FUBP1, GATA2, GLI1, GNA13, GNAQ, GNAS, GNB1, GNPTAB, GPS2, GRIN2A, GSK3B, GUSB, H1-2, H1-4, H2BC5, H3-3A, H3-3B, H3C1, H3C10, H3C11, H3C12, H3C6, HDAC2, HLA-A, HLA-B, HRAS, HSP90AB1, IDH1, IGF1R, IKBKE, IKZF1, IL7R, INHA, INHBA, INPP4A, INPP4B, INPPL1, INSR, INSRR, IPO7, IRF6, IRS1, IRS2, ITGB7, ITPKB, JAK2, JAK3, JUN, KDM5A, KDM5C, KDR, KEL, KIT, KMT2A, KMT2B, KMT2C, KMT2D, KRAS, LATS1, LATS2, LCTL, LIFR, LRRK2, MAP2K4, MAP3K1, MAP3K13, MAP4K3, MAPK3, MAPK8IP1, MBD1, MDM2, MECOM, MED12, MED23, MEF2B, MEN1, MET, MGA, MICAL2, MITF, MLH1, MLH3, MORC4, MPO, MSH2, MSH6, MST1, MST1R, MTOR, MUC17, MXRA5, MYB, MYC, MYCN, MYOCD, MYOD1, NAB2, NAV3, NBN, NBPF1, NCOA3, NCOR1, NEGR1, NF1, NFE2L3, NKX2-1, NKX3-1, NOTCH1, NOTCH3, NRAS, NSD1, NTRK1, NTRK2, NTRK3, NUP210L, NUP93, ODAM, OMA1, OR52N1, OTUD7A, PAK5, PALB2, PARP1, PAX5, PBRM1, PCBP1, PDCD1, PDGFRA, PDGFRB, PDSS2, PGR, PHOX2B, PIK3C2G, PIK3C3, PIK3CA, PIK3CB, PIK3CD, PIK3CG, PIK3R1, PLCG2, PLK2, PMS2, PNRC1, POLD1, POLE, POLQ, POU2F2, PPM1D, PPP6C, PRKACA, PRKDC, PRKN, PRX, PTCH1, PTEN, PTPN11, PTPRD, PTPRS, PTPRT, QKI, RAB35, RAB40A, RAD50, RAD51, RAD51B, RAD52, RAD54L, RAF1, RASA1, RB1, RBM10, REL, RET, RFC1, RHOA, RICTOR, RNF43, ROS1, RPL5, RPS2, RPS6KA4, RPS6KB2, RPTOR, RUNX1, RXRA, SACS, SDHA, SEPTIN12, SETBP1, SETD2, SETDB1, SF3B1, SGK1, SH2B3, SIN3A, SIRT4, SLC1A3, SLC26A3, SLC44A3, SLC4A5, SLX4, SMAD2, SMAD3, SMAD4, SMARCA4, SMARCB1, SMARCD1, SMC3, SMO, SND1, SNX25, SOS1, SOX17, SOX9, SPEN, SPOP, SRSF2, STAG2, STAT3, STAT6, STK40, STX2, TACC3, TAF1, TBC1D12, TBL1XR1, TBX3, TCF7L2, TCP11L2, TDRD10, TENT4B, TERT, TET1, TET2, TFE3, TGFBR1, TGFBR2, TLR4, TNFAIP3, TOP1, TP53, TP53BP1, TP63, TPX2, TRAF2, TRAF7, TRIM23, TSC1, TSC2, TSHR, TSHZ2, TSHZ3, TTLL9, TYK2, USP9X, VEGFA, VEZF1, WASF3, WRN, WT1, XIAP, XIRP2, XPC, XRCC2, XRCC5, ZFHX3, ZNF180, ZNF471, ZNF483, ZNF620, ZNF750, ZRANB3

Column: 12967_2021_2986_MOESM2_ESM.xlsx-620_genes-620_cancer-related_genes_in_targeted_panel
Caption: panel (Integrated DNA Technologies, Coralville, IA) was employed to capture the coding regions of 6**2**  Additional file 2: Table S2. The gene list of our targeted panel
Genes (61): ABL1, AKT3, APOL2, ATM, B2M, BCLAF1, BRD4, CBL, CD70, CDK8, CHD4, CUX1, DNAH12, EGFR, EPHA2, ERCC1, EWSR1, FANCB, FBXW7, FIP1L1, FOXO1, GLI1, GRIN2A, H1-4, H3C11, HSP90AB1, IKBKE, INSR, ITPKB, KEL, LATS1, MAP3K1, MDM2, MITF, MST1R, MYOCD, NF2, NPM1, OMA1, PAX5, PDSS2, PIK3R1, POLD1, PRKAR1A, RAB35, RAD51D, REL, RPL22, RUNX1, SEPTIN12, SIN3A, SMARCA4, SOX17, STAT5B, TAF1, TERT, TNF, TRAF7, U2AF1, XIRP2, YAP1

Column: 12967_2021_2986_MOESM2_ESM.xlsx-620_genes-Unnamed_1
Caption: panel (Integrated DNA Technologies, Coralville, IA) was employed to capture the coding regions of 6**2**  Additional file 2: Table S2. The gene list of our targeted panel
Genes (62): ACO1, ALK, AR, ATP5F1B, B4GALT3, BABAM2, BCOR, CCDC120, CD74, CDKN1A, CHD8, CRKL, CXCR4, DNAJB1, EGR3, EPHA3, ERCC2, EXT1, FANCC, FGF19, FLCN, FOXP1, GNA11, GSK3B, H2BC5, H3C12, ICOSLG, IKZF1, INSRR, JAK1, KIF5B, LATS2, MAP3K13, MDM4, MLH1, MTOR, MYOD1, NFE2L2, NRAS, OR4A16, PBRM1, PGR, PIK3R2, POLE, PRKDC, RAB40A, RAD52, RET, RPL5, RXRA, SERPINB13, SIRT4, SMARCB1, SOX2, STAT6, TAP1, TET1, TNFAIP3, TRIM23, USP9X, XPA, YES1

Column: 12967_2021_2986_MOESM2_ESM.xlsx-620_genes-Unnamed_2
Caption: panel (Integrated DNA Technologies, Coralville, IA) was employed to capture the coding regions of 6**2**  Additional file 2: Table S2. The gene list of our targeted panel
Genes (62): ACVR1, ALKBH6, ARAF, ATR, BAP1, BHMT2, BRIP1, CCDC6, CD79A, CDKN1B, CHEK1, CRLF2, DAXX, DNER, EIF1AX, EPHA5, ERCC3, EXT2, FANCD2, FGF3, FLG, FOXQ1, GNA13, GUSB, H3C1, H4C5, ID3, IL10, INTS12, JAK2, KIT, LCTL, MAP4K3, MECOM, MLH3, MUC17, NAB2, NFE2L3, NSD1, OR52N1, PCBP1, PHF6, PIK3R3, POLQ, PRX, RAC1, RAD54L, RFC1, RPP30, RYBP, SETBP1, SLC1A3, SMARCD1, SOX9, STK11, TBC1D12, TET2, TNFRSF14, TSC1, VEGFA, XPC, ZFHX3

Column: 12967_2021_2986_MOESM2_ESM.xlsx-620_genes-Unnamed_3
Caption: panel (Integrated DNA Technologies, Coralville, IA) was employed to capture the coding regions of 6**2**  Additional file 2: Table S2. The gene list of our targeted panel
Genes (62): ACVR1B, ALOX12B, ARHGAP35, ATRX, BARD1, BICC1, BTK, CCND1, CD79B, CDKN1C, CHEK2, COP1, CSF1R, DCUN1D1, DNMT1, EIF2S2, EPHA7, ERCC4, EZH1, FANCE, FGF4, FLI1, FRMD7, GNAQ, H3-3A, H3C13, H3C2, IDH1, IL7R, IPO7, JAK3, KLF4, LIFR, MAPK1, MED12, MORC4, MUTYH, NAV3, NFKBIA, NTN4, OTUD7A, PCNA, PHOX2B, PIM1, POU2AF1, PTCH1, RAD1, RAD9A, RPS15, SACS, SETD2, SLC26A3, SMC1A, SPEN, TBL1XR1, TFE3, TOP1, TSC2, VEZF1, WHR1, XPO1, ZNF180

Column: 12967_2021_2986_MOESM2_ESM.xlsx-620_genes-Unnamed_4
Caption: panel (Integrated DNA Technologies, Coralville, IA) was employed to capture the coding regions of 6**2**  Additional file 2: Table S2. The gene list of our targeted panel
Genes (62): ACVR2A, ALPK2, ARID1A, AURKA, BBC3, BIRC3, C3orf70, CCND2, CDC27, CDKN2A, CIC, CSF3R, DDR2, DNMT3A, EIF4A2, EPHB1, ERCC5, EZH2, FANCF, FGFBP1, FLT1, FUBP1, GNAS, H3-3B, H3-4, H3C3, IDH2, ING1, IRF1, JUN, KLHL8, LMO1, MAPK3, MED23, MPL, MXRA5, NBN, NKX2-1, NTRK1, PAK1, PDAP1, PIK3C2G, PLCG2, POU2F2, PTEN, RAD17, RAF1, RHEB, RPS2, SDHA, SETDB1, SLC44A3, SMC3, SPOP, STK40, TBX3, TGFBR1, TP53, TSHR, VHL, XRCC1, ZNF471

Column: 12967_2021_2986_MOESM2_ESM.xlsx-620_genes-Unnamed_5
Caption: panel (Integrated DNA Technologies, Coralville, IA) was employed to capture the coding regions of 6**2**  Additional file 2: Table S2. The gene list of our targeted panel
Genes (62): ACVR2B, AMER1, ARID1B, AURKB, BCL10, BLM, CALR, CCND3, CDC73, CDKN2B, CNBD1, CTCF, DDX3X, DNMT3B, EIF4E, ELOC, EPHB6, ERG, EZR, FANCG, FGFR1, FLT3, FYN, GNB1, H3-5, H3C4, HLA-A, IFNGR1, INHA, IRF4, KDM5A, KMT2A, LRRK2, MAPK8IP1, MEF2B, MPO, MYB, NBPF1, NKX3-1, NTRK2, PAK5, PDCD1, PIK3C3, PLK2, PPM1D, PTPN11, RAD21, RARA, RHOA, RPS6KA4, SDHAF2, SF3B1, SLC4A5, SMO, SRC, STX2, TGFBR2, TP53BP1, TSHZ2, VTCN1, XRCC2, ZNF483

Column: 12967_2021_2986_MOESM2_ESM.xlsx-620_genes-Unnamed_6
Caption: panel (Integrated DNA Technologies, Coralville, IA) was employed to capture the coding regions of 6**2**  Additional file 2: Table S2. The gene list of our targeted panel
Genes (62): ADNP, ANK3, ARID2, AXIN1, BCL2, BMPR1A, CAP2, CCNE1, CDH1, CDKN2C, CIMIP2A, CNKSR1, CTLA4, DDX5, DOT1L, ELF3, EPPK1, ERRFI1, FANCI, FGFR2, FLT4, GAPDH, GNPTAB, H3C6, HDAC1, HLA-B, IFNGR2, INHBA, IRF6, KDM5C, KMT2B, MALT1, MAX, MEN1, MRE11, MYC, NCOA3, NOTCH1, NTRK3, PALB2, PDCD2L, PIK3CA, PMAIP1, PPP2R1A, PTPRD, RAD50, RASA1, RICTOR, RPS6KB2, SDHB, SGK1, SLX4, SND1, SRSF2, SUFU, TCF3, TIMM17A, TP63, TSHZ3, WASF3, XRCC3, ZNF620

Column: 12967_2021_2986_MOESM2_ESM.xlsx-620_genes-Unnamed_7
Caption: panel (Integrated DNA Technologies, Coralville, IA) was employed to capture the coding regions of 6**2**  Additional file 2: Table S2. The gene list of our targeted panel
Genes (62): ABRAXAS1, AJUBA, ANKRD11, ARID5B, AXIN2, BCL2L1, BRAF, CARD11, CD1D, CDK12, CEBPA, COL5A1, CTNNB1, DIAPH1, E2F3, EML4, ERBB2, ESR1, FANCL, FGFR3, FOXA1, GATA1, GOT1, H3C7, HDAC2, HNF1A, IGF1, INPP4A, IRS1, KDM6A, KMT2C, MAP2K1, MBD1, MET, MSH2, MYCL, NCOR1, NOTCH2, NUP210L, PDGFRA, PIK3CB, PMS1, PPP6C, PTPRS, RAD51, RB1, RIT1, RPTOR, SDHC, SH2B3, SMAD2, SNX25, STAG2, SUZ12, TCF7L2, TENT4B, TLR4, TPX2, TTLL9, WRN, XRCC4, ZNF750

Column: 12967_2021_2986_MOESM2_ESM.xlsx-620_genes-Unnamed_8
Caption: panel (Integrated DNA Technologies, Coralville, IA) was employed to capture the coding regions of 6**2**  Additional file 2: Table S2. The gene list of our targeted panel
Genes (62): AKT1, APC, ASXL1, AXL, BCL2L11, BRCA1, CASP8, CD274, CDK4, CENPA, COL5A3, CUL3, DICER1, EED, EP300, ERBB3, ETV1, FANCM, FGFR4, FOXA2, GATA2, GPS2, H3C8, HGF, HOXB13, IGF1R, INPP4B, IRS2, KDR, KMT2D, MAP2K2, MCL1, MGA, MSH6, MYCN, NEGR1, NOTCH3, NUP93, PDGFRB, PIK3CD, PMS2, PRDM1, PRKN, PTPRT, RAD51B, RBM10, RNF43, RRM1, SDHD, SH2D1A, SMAD3, SOCS1, STAT3, SYK, TCP11L2, TENT5C, TMEM127, TRAF2, TXNDC8, WT1, XRCC5, ZRANB3

Column: 12967_2021_2986_MOESM2_ESM.xlsx-620_genes-Unnamed_9
Caption: panel (Integrated DNA Technologies, Coralville, IA) was employed to capture the coding regions of 6**2**  Additional file 2: Table S2. The gene list of our targeted panel
Genes (62): AKT2, APLNR, ASXL2, AZGP1, BCL6, BRCA2, CBFB, CD276, CDK6, CEP76, CREBBP, CUL4B, DIS3, EGFL7, EPCAM, ERBB4, ETV6, FANCA, FAT1, FH, FOXL2, GATA3, GREM1, H1-2, H3C10, HRAS, IGF2, INPPL1, ITGB7, KEAP1, KRAS, MAP2K4, MDC1, MICAL2, MST1, MYD88, NF1, NOTCH4, ODAM, PARP1, PDPK1, PIK3CG, PNRC1, PRKACA, QKI, RAD51C, RECQL4, ROS1, RSBN1L, SELP, SHQ1, SMAD4, SOS1, STAT5A, TACC3, TDRD10, TMPRSS2, TRAF3, TYK2, XIAP, XRCC6, ZRSR2

Column: 12967_2021_2986_MOESM2_ESM.xlsx-337_genes-337_genes_in_both_620-genes_panel_and_MSK-IMPACT
Caption: panel (Integrated DNA Technologies, Coralville, IA) was employed to capture the coding regions of 6**2**  Additional file 2: Table S2. The gene list of our targeted panel
Genes (34): ABL1, ARID1A, AURKB, BCL2L11, BTK, CD276, CDKN2A, CSF1R, DNMT1, EPCAM, ERCC5, FBXW7, FLT1, GNA11, HGF, IKBKE, JAK1, KLF4, MAPK1, MITF, MYD88, NOTCH2, PAK5, PIK3C2G, PLK2, PTCH1, RAD51C, REL, RUNX1, SHQ1, SOX2, SYK, TNFAIP3, VHL

Column: 12967_2021_2986_MOESM2_ESM.xlsx-337_genes-Unnamed_1
Caption: panel (Integrated DNA Technologies, Coralville, IA) was employed to capture the coding regions of 6**2**  Additional file 2: Table S2. The gene list of our targeted panel
Genes (34): ABRAXAS1, ARID1B, AXIN1, BCL6, CARD11, CD79B, CDKN2B, CTCF, DNMT3A, EPHA3, ERG, FGF19, FLT3, GNAQ, HNF1A, IKZF1, JAK2, KRAS, MAX, MLH1, MYOD1, NOTCH3, PALB2, PIK3C3, PMAIP1, PTEN, RAD51D, RET, RYBP, SMAD2, SOX9, TBX3, TNFRSF14, VTCN1

Column: 12967_2021_2986_MOESM2_ESM.xlsx-337_genes-Unnamed_2
Caption: panel (Integrated DNA Technologies, Coralville, IA) was employed to capture the coding regions of 6**2**  Additional file 2: Table S2. The gene list of our targeted panel
Genes (34): AKT1, ARID2, AXIN2, BCOR, CASP8, CDC73, CDKN2C, CTLA4, DNMT3B, EPHA5, ESR1, FGF3, FLT4, GNAS, HRAS, IL10, JAK3, LATS1, MCL1, MPL, NBN, NOTCH4, PARP1, PIK3CA, PMS1, PTPN11, RAD52, RHOA, SDHA, SMAD3, SPEN, TENT5C, TOP1, WT1

Column: 12967_2021_2986_MOESM2_ESM.xlsx-337_genes-Unnamed_3
Caption: panel (Integrated DNA Technologies, Coralville, IA) was employed to capture the coding regions of 6**2**  Additional file 2: Table S2. The gene list of our targeted panel
Genes (34): AKT2, ARID5B, AXL, BLM, CBFB, CDH1, CHEK1, CTNNB1, DOT1L, EPHB1, ETV1, FGF4, FOXA1, GREM1, ICOSLG, IL7R, JUN, LATS2, MDC1, MRE11, NCOR1, NPM1, PAX5, PIK3CB, PMS2, PTPRD, RAD54L, RICTOR, SDHAF2, SMAD4, SPOP, TERT, TP53, XIAP

Column: 12967_2021_2986_MOESM2_ESM.xlsx-337_genes-Unnamed_4
Caption: panel (Integrated DNA Technologies, Coralville, IA) was employed to capture the coding regions of 6**2**  Additional file 2: Table S2. The gene list of our targeted panel
Genes (34): AKT3, ASXL1, B2M, BMPR1A, CBL, CDK12, CHEK2, CUL3, E2F3, ERBB2, ETV6, FGFR1, FOXL2, GRIN2A, IDH1, INPP4A, KDM5A, LMO1, MDM2, MSH2, NF1, NRAS, PBRM1, PIK3CD, PNRC1, PTPRS, RAF1, RIT1, SDHB, SMARCA4, SRC, TET1, TP63, XPO1

Column: 12967_2021_2986_MOESM2_ESM.xlsx-337_genes-Unnamed_5
Caption: panel (Integrated DNA Technologies, Coralville, IA) was employed to capture the coding regions of 6**2**  Additional file 2: Table S2. The gene list of our targeted panel
Genes (34): ALK, ASXL2, BAP1, BRAF, CCND1, CDK4, CIC, DAXX, EED, ERBB3, EWSR1, FGFR2, FOXP1, GSK3B, IDH2, INPP4B, KDM5C, MAP2K1, MDM4, MSH6, NF2, NSD1, PDCD1, PIK3CG, POLE, PTPRT, RARA, RNF43, SDHC, SMARCB1, STAG2, TET2, TRAF7, YAP1

Column: 12967_2021_2986_MOESM2_ESM.xlsx-337_genes-Unnamed_6
Caption: panel (Integrated DNA Technologies, Coralville, IA) was employed to capture the coding regions of 6**2**  Additional file 2: Table S2. The gene list of our targeted panel
Genes (34): ALOX12B, ATM, BARD1, BRCA1, CCND2, CDK6, COP1, DCUN1D1, EGFL7, ERBB4, EZH2, FGFR3, FUBP1, H1-2, IFNGR1, INSR, KDM6A, MAP2K2, MED12, MTOR, NFE2L2, NTRK1, PDGFRA, PIK3R1, PPP2R1A, RAC1, RASA1, ROS1, SDHD, SMARCD1, STK11, TGFBR1, TSC1, YES1

Column: 12967_2021_2986_MOESM2_ESM.xlsx-337_genes-Unnamed_7
Caption: panel (Integrated DNA Technologies, Coralville, IA) was employed to capture the coding regions of 6**2**  Additional file 2: Table S2. The gene list of our targeted panel
Genes (33): APC, ATR, BBC3, BRCA2, CCND3, CDK8, CREBBP, DDR2, EGFR, ERCC2, FANCA, FGFR4, GATA1, H2BC5, IGF1, IRF4, KDR, MAP2K4, MEF2B, MUTYH, NKX2-1, NTRK2, PDGFRB, PIK3R2, PRDM1, RAD50, RB1, RPS6KA4, SETD2, SMO, STK40, TGFBR2, TSC2

Column: 12967_2021_2986_MOESM2_ESM.xlsx-337_genes-Unnamed_8
Caption: panel (Integrated DNA Technologies, Coralville, IA) was employed to capture the coding regions of 6**2**  Additional file 2: Table S2. The gene list of our targeted panel
Genes (33): AR, ATRX, BCL2, BRD4, CCNE1, CDKN1A, CRKL, DICER1, EIF1AX, ERCC3, FANCC, FH, GATA2, H3-5, IGF1R, IRS1, KEAP1, MAP3K1, MEN1, MYC, NKX3-1, NTRK3, PDPK1, PIK3R3, PRKAR1A, RAD51, RBM10, RPS6KB2, SF3B1, SOCS1, SUFU, TMEM127, TSHR

Column: 12967_2021_2986_MOESM2_ESM.xlsx-337_genes-Unnamed_9
Caption: panel (Integrated DNA Technologies, Coralville, IA) was employed to capture the coding regions of 6**2**  Additional file 2: Table S2. The gene list of our targeted panel
Genes (33): ARAF, AURKA, BCL2L1, BRIP1, CD274, CDKN1B, CRLF2, DIS3, EP300, ERCC4, FAT1, FLCN, GATA3, H3C2, IGF2, IRS2, KIT, MAP3K13, MET, MYCN, NOTCH1, PAK1, PHOX2B, PIM1, PRKN, RAD51B, RECQL4, RPTOR, SH2D1A, SOX17, SUZ12, TMPRSS2, U2AF1
